Paper: PMC12708139
Gene lists read by software from the paper's tables and supplementary files (Rummagene). Names were converted to human gene symbols, whatever the organism studied; row order is not kept.

Column: medi-104-e46718.nxml-Table_1-Symbol
Genes (34): ABCA1 ADAM12 ADORA1 ANK1 BLVRA BMP6 CACNG6 CDC25B CLN8 DSP H6PD HK2 HOXA5 IL7R ITGB7 ITK KBTBD2 LPAR5 LYVE1 LYZ RNASET2 RPL13 S100A8 S100A9 SHMT1 SLC9A3 SLCO4C1 SLFN11 SRPK1 ST14 SYK TOP1MT ULK4 VWF

Column: medi-104-e46718.nxml-Table_3-Target
Genes (5): BLVRA LYVE1 S100A9 SLC9A3 SRPK1
